Paper: PMC13602368 (part 1 of 2)
Gene lists read by software from the paper's tables and supplementary files (Rummagene). Names were converted to human gene symbols, whatever the organism studied; row order is not kept.

Column: biolopen-15-062807-TableS1.xlsx-S1e-Table_S1e_Genes_with_expression_direction_change_in_T21_NPCs_relative_to_euploid_NPCs_within_the_L1000_gene_set_used_to_query_LINCS
Genes (57): ATG3 BLMH BRCA1 C2CD5 CCP110 CDKN1B CEP57 CETN3 CHEK2 DCK DCUN1D4 DDX42 ELP1 ETV1 FYN FZD7 GABPB1 GTF2A2 H2BC12 HMGCR HMGCS1 ID2 KAT6A LSM5 LYPLA1 LYRM1 MAT2A MSH6 MTERF3 NCAPD2 NUP133 NUP88 NUP93 NVL PARP2 PCM1 PCNA PDS5A PIK3C2B PIK3R4 PPP2R5E PSME1 RFC5 RHEB RPA3 SMC1A SMC3 SPEN STAT5B SUV39H1 SUZ12 TBC1D31 TRIM13 UBR7 USP1 USP6NL WASF3

Column: biolopen-15-062807-TableS1.xlsx-S1e-Unnamed_1
Genes (76): ACAA1 ACBD3 APOE APP ARFIP2 ARL4C ATP6V0B BHLHE40 BMP4 CAST CCL2 CCND3 CDKN1A COL1A1 COL4A1 CSRP1 CTTN DHRS7 DNAJB2 DNM1 DYNLT3 EDN1 EGF EGFR FHL2 FKBP14 GADD45A GADD45B GFUS GLRX GNB5 HSPB1 ICAM1 IER3 IGF2R IGFBP3 IKBKE IL4R ILK KLHL21 LGMN LOXL1 MACF1 MBNL2 MCOLN1 MICALL1 MVP MYL9 NPDC1 P4HA2 PAK6 PDLIM1 PFKL PKIG PLOD3 PLP2 PLSCR3 POLD4 PRKAG2 PRSS23 PYGL RGS2 SHB SHC1 SLC75A1 SQSTM1 ST3GAL5 STX4 TBC1D9B TGFB3 TNIP1 TPD52L2 TPM1 TRIB1 TSKU TSPAN4

Column: biolopen-15-062807-TableS5.xlsx-S5a-Supplemental_Table_S5a_DEGs_identified_between_fasudil-treated_T21_and_untreated_T21_NPCs
Genes (1637): A4GALT ABCA12 ABCA8 ABCC9 ABL2 ABLIM3 ABTB2 ABTB3 ACAN ACBD7 ACHE ACOT12 ACSL5 ACTA1 ACTBL2 ACTG2 ACTL6B ACTN1 ACTN3 ADAM12 ADAM19 ADAM28 ADAMTS1 ADAMTS14 ADAMTS18 ADAMTS20 ADAMTS4 ADAMTS5 ADAMTSL2 ADAMTSL5 ADCY8 ADGRB1 ADGRE5 ADGRF5 ADGRG1 ADGRG4 ADM ADM2 AFAP1L1 AFF2 AFP AGMO AGTR1 AHNAK AHNAK2 AK5 AK8 AKAP12 AKAP19 AKR1B10 ALDH1A1 ALDH1A3 ALDH1B1 ALDH1L2 ALDH3A1 ALKAL2 ALOX5 ALOX5AP ALS2CL ALX1 ALX3 AMER3 AMIGO2 AMN AMZ1 ANGPT1 ANGPTL4 ANK1 ANKRD1 ANKRD2 ANKRD33B ANKRD34A ANKRD34B ANO3 ANPEP ANXA3 ANXA8 ANXA8L1 AOAH AOX1 AP1M2 APBB1IP APCDD1 APELA APLN APLNR APOL1 APOL3 APOL6 AQP3 AQP4 AQP5 ARAP2 ARC ARFGEF3 ARHGAP24 ARHGAP31 ARHGAP40 ARHGAP9 ARHGDIG ARHGEF28 ARID5A ARID5B ARL4A ARL4C ARPP21 ARRDC2 ARSI ARSJ ART5 ARX ASB2 ASB4 ASB5 ASF1B ASIC1 ASIC4 ASNS ASPHD1 ASPM ATCAY ATF3 ATP10A ATP1A2 ATP1A3 ATP1A4 ATP1B2 ATP4B ATP8A2 ATP8B1 AVIL AVPR1B AXIN2 AXL B3GAT2 B3GNT7 B4GALNT2 BAAT BACH1 BARHL2 BATF2 BATF3 BBOX1 BCAN BDKRB2 BDNF BEAN1 BEND6 BEST3 BHLHE41 BIRC3 BIRC5 BMF BMP1 BMP4 BMP5 BMPER BRINP1 BRINP2 BRINP3 BRME1 BST1 BTN1A1 BTNL8 C11orf87 C12orf56 C12orf75 C13orf46 C17orf113 C1QL1 C1QL3 C1QTNF12 C1orf105 C22orf42 C3orf52 C5orf46 C6orf132 C6orf15 C8G C9orf50 CA12 CA14 CA2 CA8 CABS1 CACNA1A CACNA1B CACNA1D CACNA2D3 CACNA2D4 CADM2 CADPS CADPS2 CALCRL CAMK1D CAMK2A CAMK2B CAMK2N1 CAMK2N2 CAPN2 CAPN6 CARD10 CARD11 CARD9 CASP4 CATSPER1 CAV1 CAV2 CAVIN1 CAVIN2 CBLN4 CCDC141 CCDC150 CCDC33 CCDC74B CCDC78 CCDC81 CCDC9B CCIN CCKAR CCKBR CCL26 CCL5 CCN1 CCN2 CCN4 CCR7 CCSER1 CD14 CD200R1 CD200R1L CD226 CD247 CD274 CD302 CD34 CD44 CD70 CDC25C CDC42EP2 CDC42EP3 CDC45 CDC7 CDCA7 CDCP1 CDH13 CDH20 CDH3 CDH5 CDK1 CDK15 CDK5R2 CDKN1A CDKN2C CDKN3 CDR2L CDRT4 CEACAM1 CEACAM21 CELF3 CELF5 CENPF CENPH CENPM CENPU CFAP251 CFAP77 CFHR1 CFI CFLAR CGB2 CGB3 CGB5 CGB8 CHAC1 CHAF1A CHDH CHEK2 CHGA CHL1 CHODL CHRM2 CHRNA4 CHRNA6 CHST15 CHST8 CIBAR2 CITED1 CITED2 CLCA2 CLDN1 CLDN10 CLDN19 CLDN4 CLDN6 CLEC19A CLEC1B CLEC4D CLEC4E CLGN CLIC6 CLMN CLRN1 CLXN CMKLR2 CNBD1 CNGA1 CNGB1 CNMD CNN1 CNPY1 CNTNAP3 CNTNAP4 COBL COCH COL17A1 COL20A1 COL23A1 COL26A1 COL2A1 COL4A3 COL4A4 COL4A6 COL5A3 COL6A3 COL6A5 COL7A1 COL9A1 COL9A2 COL9A3 COLEC12 COLGALT2 CORIN COXFA4L2 COXFA4L3 CPA4 CPA6 CPEB1 CPED1 CPM CPNE4 CPNE7 CPT1A CPXM1 CPXM2 CRACR2A CRB1 CRB3 CREB3L1 CREB5 CREG2 CRH CRHBP CRIP3 CRISPLD1 CRYAA CRYBA4 CRYBB1 CRYBG1 CSF2RB CSMD1 CSMD2 CSMD3 CSRP1 CTAGE1 CTAGE15 CTIF CTSS CTXND1 CXCL1 CXCL11 CXCL13 CXCL14 CXCL16 CXCL6 CXCL8 CXCR4 CXXC4 CYGB CYP19A1 CYP26A1 CYP26C1 CYP39A1 CYP4F2 CYP4F3 CYS1 CYSLTR1 CYSLTR2 CYTH4 DACH1 DAPL1 DAW1 DBNDD1 DBP DCBLD2 DCDC1 DCN DCT DDC DDIT4 DDIT4L DDX60L DENND3 DEPDC1B DEPP1 DERL3 DES DEUP1 DGKA DGKI DHFR DHRS2 DHX58 DIO2 DIO3 DIPK1C DISP2 DKK2 DLEU7 DLGAP5 DLL3 DLX1 DLX2 DMBX1 DMC1 DMGDH DMRTA2 DNA2 DNAAF11 DNAH3 DNAH5 DNAH8 DNAI2 DNAJB13 DOCK10 DOK3 DOK6 DPF3 DPP10 DPP4 DRAM1 DRC7 DRD2 DRP2 DSCAM DSP DTL DTX1 DTX3L DUSP1 DUSP10 DUSP8 DYNLT5 DYSF E2F1 E2F2 E2F8 EBI3 ECRG4 EDN1 EDN3 EDNRB EEF1A2 EGFLAM EGR1 EGR2 EGR3 EHD2 EHD4 ELAPOR1 ELAVL3 ELAVL4 ELF3 ELFN2 EMID1 EMILIN2 EMILIN3 EMP2 EMX2 EN2 ENAM ENHO ENOX1 EPHA7 EPHB3 EPHX3 EPPK1 EPS8L2 EPYC ERAP2 ERBB4 ERFE ERG ERLN ERVMER34-1 ESCO2 ETS1 ETV7 EVA1C EVI2A F2RL2 F5 FABP6 FADS3 FAM107A FAM110D FAM111B FAM13C FAM178B FAM181B FAM184B FAM20A FAM222A FAM241A FANCI FBLN7 FBN3 FBXL16 FBXL8 FBXO43 FBXW10B FBXW12 FERMT1 FERMT2 FERMT3 FETUB FGB FGD3 FGF1 FGF10 FGF12 FGF14 FGF17 FGF18 FGF19 FGF2 FGF3 FGF5 FGFBP3 FGFR2 FGFR3 FHL2 FIBCD1 FIBIN FIGNL2 FILIP1L FLG FLI1 FLNB FLNC FLRT3 FLT3 FMO1 FMO3 FNDC9 FOLH1 FOSB FOSL1 FOXC2 FOXD1 FOXE3 FOXI3 FOXL2 FOXQ1 FPR1 FREM1 FREM2 FRMD6 FRZB FSIP1 FST FSTL3 FXYD1 FZD1 FZD10 FZD4 GABBR2 GABRA5 GABRG2 GABRG3 GADD45A GADL1 GAL GAL3ST3 GALNT14 GALNT15 GALNT3 GAPT GARIN1B GARIN4 GAS6 GASK1A GATA2 GATA6 GBE1 GBP1 GBP2 GBP3 GCKR GCNA GCNT3 GCNT4 GDAP1L1 GDF15 GDF5 GDF7 GDNF GDPD2 GFPT2 GFRA2 GFRA3 GGT5 GGTLC2 GJA8 GJD3 GKN1 GLB1L2 GLDN GLI1 GLIPR1 GLIPR2 GLP2R GLYATL1 GLYATL2 GMPR GNG8 GOLGA7B GP6 GPC3 GPD1 GPR132 GPR149 GPR183 GPR37 GPR39 GPR63 GPR87 GPRC5A GPRIN3 GRHL2 GRIA3 GRID2 GRIK1 GRIN2A GRIN2C GRK5 GRK7 GRM3 GRP GSC GSG1 GSG1L GSTA1 GSTO2 GSX2 GUCY1A1 GUCY1B1 GZMA GZMK GZMM H2AC6 H2BC11 H2BC12 H2BC21 H2BC4 H2BC8 H4C5 H4C8 HAAO HAP1 HAS2 HAS3 HAVCR1 HBEGF HCFC1R1 HCN1 HCN2 HELZ2 HERC6 HERPUD1 HES2 HEY1 HEYL HHIP HIC1 HIVEP1 HKDC1 HLA-C HLA-G HLF HMCN2 HMGB2 HMSD HNF1B HOPX HOXB9 HPGD HRH1 HRH3 HRK HS6ST3 HSD17B2 HSPA12B HSPB8 HTATIP2 HTR1A HTR1B HTR1D HTR2B HTR2C HTRA1 HUNK HUS1B ID2 ID3 IFFO2 IFI16 IFI27 IFI35 IFI6 IFIH1 IFIT1 IFIT2 IFIT3 IGDCC3 IGF2 IGFALS IGFBP1 IGFBP3 IGFBP6 IGSF9 IL10 IL11 IL12A IL15 IL15RA IL16 IL17RB IL17RD IL18 IL1A IL1RAPL1 IL31RA IL32 IL6 IL6R INA INHBB INHBE INMT INSYN2A IPCEF1 IQGAP2 IRAK2 IRF1 IRF5 IRF7 IRF8 IRS4 ISG15 ISG20 ISL1 ISL2 ISM1 ITGA3 ITGA9 ITGAM ITGAX ITGB3 ITGB3BP ITM2A ITPR1 ITPRID1 ITPRIPL1 JCAD JPH2 JPH3 JUN KCNA4 KCNB1 KCND2 KCNE2 KCNG1 KCNH1 KCNH3 KCNIP3 KCNIP4 KCNJ13 KCNJ9 KCNK12 KCNK3 KCNK6 KCNMB1 KCNMB2 KCNN4 KCNQ3 KCNS1 KCP KCTD12 KCTD16 KCTD4 KERA KHDRBS2 KIF15 KIF24 KIF5A KISS1 KLF15 KLF6 KLF7 KLHDC7A KLHDC9 KLHL14 KLHL35 KLHL4 KLK13 KLK6 KRT14 KRT15 KRT16 KRT17 KRT34 KRT7 KRT79 KRT80 KRT81 KRTAP2-3 KSR1 KSR2 KY L1CAM LAD1 LAMA1 LAMA4 LAMC2 LARGE2 LAT2 LAYN LBH LBX2 LCP1 LCT LDB3 LEAP2 LEFTY2 LGALS9 LGI1 LGI2 LGI3 LGI4 LGR5 LHFPL1 LHX1 LHX4 LIF LIM2 LIMS2 LIN28A LINGO2 LIPG LIPH LMCD1 LMNTD1 LMO1 LMO3 LMOD1 LMX1A LOC102724652 LOX LPAR5 LRP2 LRRC2 LRRC3B LRRC4 LRRN4 LRRN4CL LRRTM1 LRRTM4 LSMEM2 LTBP1 LURAP1L LUZP2 LY6G6C LY6K LY96 LYLDT1 LZTS3 MAFF MAFK MAMDC2 MAMLD1 MAP1LC3C MAP2 MAP3K7CL MAPK11 MARCHF3 MARCHF4 MARVELD3 MATK MB21D2 MBNL3 MBP MC5R MCAM MCHR1 MCM10 MCM2 MCM5 MDH1B MEGF10 MEOX1 MEOX2 MEP1B METTL24 MFAP3L MFAP5 MFNG MFSD6 MGAM MICAL2 MICB MISP MLKL MMP19 MMP24 MMP25 MMP7 MMP8 MMRN1 MND1 MNS1 MOBP MOGAT1 MOV10L1 MPP4 MR1 MRGPRF MRPS24 MS4A12 MS4A4E MS4A6A MSI1 MT1E MT2A MTCL1 MTCL3 MTNR1A MUC13 MUC3A MVP MX1 MXD1 MXD3 MXRA5 MYC MYCL MYCN MYCT1 MYEOV MYH11 MYH2 MYH7B MYH8 MYH9 MYL1 MYL7 MYLK4 MYO3A MYO7B MYOCD MYOM1 MYOM3 MYOZ2 MYPN MYRF MYT1L NAALAD2 NABP1 NACAD NALF2 NCALD NCAM2 NCAN NCAPH NCEH1 NCF2 NCMAP NDC80 NDNF NDRG1 NDRG2 NDST4 NEBL NECAB1 NECTIN4 NEDD4L NEGR1 NEK10 NELL2 NEXN NF2 NFATC2 NFE2 NFE2L3 NFIA NFKBIZ NGF NID2 NIM1K NIPAL1 NIPAL4 NKAIN3 NKD1 NKD2 NKX2-5 NKX3-1 NKX6-2 NLRC5 NLRP14 NMBR NMI NMU NNMT NOCT NOD2 NOTUM NPB NPFFR2 NPPB NPPC NPY NPY4R NR0B1 NR2F1 NR4A1 NR4A3 NRAP NRARP NRGN NRK NRN1 NRROS NRTN NSG1 NTF3 NTMT2 NTN4 NTS NUF2 NUP62CL NUSAP1 NXNL2 NXPH4 NYX OAS1 OAS2 OAS3 OCA2 OCLN ODAPH OGDHL OLAH OLFM3 OLFML1 OLR1 ONECUT1 ONECUT2 OPCML OPN5 OPRD1 OR2T8 OR2W3 OR51E2 OR52K1 OSGIN1 OSMR OTOS OTX2 OXER1 OXGR1 OXTR P2RX3 P2RX5 P2RY14 P2RY6 P4HA2 P4HA3 PABPC4L PADI1 PADI2 PAMR1 PAPPA PARP10 PARP12 PASK PAX3 PAX9 PCDH15 PCDH8 PCDHGC4 PCLAF PCOLCE PCOLCE2 PCP4 PCSK1 PCYT1B PDCD1LG2 PDE1C PDE2A PDE3A PDGFA PDGFB PDGFD PDGFRA PDIA2 PDZD2 PDZRN4 PENK PERP PFKP PGBD5 PGF PGM2L1 PHLDA2 PHLDB2 PI15 PIEZO1 PIK3CD PIMREG PIPOX PITX3 PKD1L1 PKP3 PLA2G3 PLA2G4C PLA2G7 PLAAT3 PLAC8 PLAC9 PLAU PLAUR PLB1 PLCB4 PLCH2 PLD1 PLEKHG7 PLEKHN1 PLIN4 PLK2 PLK3 PLP2 PMAIP1 PMEL PMP2 PODNL1 POLH POMC PON1 POPDC3 POU2F2 PPARG PPEF1 PPME1 PPP1R14A PPP1R15A PPP1R16B PPP1R1B PPP1R3A PPP1R3G PPP1R42 PPP2R2B PPP2R2C PRDM16 PRDM8 PRIM1 PRKAG2 PRLR PROCR PRRT1 PRRX1 PRSS33 PRSS56 PRTG PRUNE2 PRX PSG5 PSMB10 PSMB8 PSORS1C1 PTGER3 PTGFR PTGIR PTGIS PTGS1 PTGS2 PTH1R PTHLH PTPN22 PTPN5 PTPRH PTPRN PTPRO PTX3 PXDC1 PYGM QRFPR R3HDML RAB11FIP5 RAB30 RAB3B RAB44 RAB6D RAB7B RAD51AP2 RAD54L RADIL RAMP3 RANBP3L RAP1GAP2 RAPGEF4 RARB RASEF RASGRF1 RASL11B RASL12 RASSF10 RASSF7 RASSF9 RBFOX3 RBM20 RCAN1 RDH10 RET RFPL4A RGCC RGS1 RGS10 RGS11 RGS5 RGS6 RGS7BP RGS8 RHBDF2 RHCG RHOJ RIBC2 RIGI RIN3 RIPK3 RIPPLY1 RNASE4 RNF112 RNF128 RNF175 RNF39 RRAD RRAS2 RSAD2 RSPO3 RTL3 RUNDC3A S100A16 S100A2 S100A3 S100B S100P SAA1 SACK1G SAMD11 SAMD4A SAMD5 SAMD9 SAMD9L SAPCD2 SBDS SBK2 SBSPON SCARF1 SCEL SCG3 SCGB3A2 SCGN SCN1A SCN3A SCN3B SCNN1A SCRT1 SCUBE3 SDC4 SELE SELENOP SELL SELPLG SEMA6D SEMA7A SERPINB7 SERPINB8 SERPINE1 SESN3 SFN SFRP2 SFRP5 SGCD SGK1 SGMS2 SGPP2 SH2D4B SH2D5 SH3RF2 SH3RF3 SH3TC1 SHFL SHH SIAH3 SIM1 SIM2 SIX2 SLAMF7 SLC12A3 SLC13A4 SLC16A10 SLC16A12 SLC19A3 SLC1A1 SLC20A2 SLC22A1 SLC22A3 SLC22A4 SLC24A5 SLC25A2 SLC25A48 SLC26A7 SLC27A2 SLC28A3 SLC2A3 SLC2A4 SLC2A9 SLC30A10 SLC31A2 SLC32A1 SLC34A2 SLC35G1 SLC37A4 SLC38A11 SLC38A4 SLC38A5 SLC38A8 SLC39A12 SLC39A14 SLC3A1 SLC41A2 SLC5A12 SLC6A13 SLC6A15 SLC7A1 SLC7A10 SLC7A5 SLC7A8 SLC8A2 SLC8A3 SLC9A2 SLC9A9 SLCO2B1 SLFN11 SLFN13 SLIT1 SLIT2 SLIT3 SLITRK3 SLITRK5 SMAD6 SMAD9 SMAGP SMIM18 SMIM24 SMPD3 SMPDL3B SNCB SNPH SNTG2 SOCS3 SOHLH2 SORL1 SOST SOSTDC1 SOWAHB SOX15 SP100 SP110 SP140 SP140L SP5 SP7 SP8 SPANXB1 SPANXD SPARCL1 SPATA31H1 SPC24 SPC25 SPHK1 SPHKAP SPINK1 SPMIP6 SPNS2 SPOCD1 SPOCK3 SPON2 SPRN SPTBN5 SPTLC3 SPX SQOR SRGN SRPK3 SSTR3 ST14 ST6GALNAC3 ST8SIA3 ST8SIA6 STARD13 STC2 STK10 STK32B STMN2 STMN4 STOX1 STPG4 STRA6 STX11 STXBP6 STYK1 SUCNR1 SULF1 SULT1C2 SUSD3 SUSD4 SV2C SVEP1 SVOP SYCE2 SYN3 SYNC SYNJ2 SYNPO2L SYNPR SYT5 SYTL2 TAC1 TAFA1 TAGLN TAGLN2 TAP1 TAP2 TBR1 TBX1 TBX2 TBX3 TBX6 TCERG1L TCHH TCIM TEK TEKT3 TES TEX15 TFCP2L1 TFEC TFF3 TFPI TGFBR3L TGM4 THBD THBS2 THSD1 THSD7A TICAM1 TICAM2 TLL1 TLL2 TLR2 TLR3 TLR6 TM4SF18 TM4SF19 TMCC3 TMEFF2 TMEM119 TMEM132C TMEM140 TMEM151A TMEM154 TMEM158 TMEM176A TMEM176B TMEM191C TMEM200B TMEM217 TMEM235 TMEM236 TMEM255B TMEM31 TMEM40 TMEM71 TMEM72 TMIGD2 TMOD1 TMSB15A TMT1A TNFAIP1 TNFAIP8 TNFRSF10A TNFRSF11A TNFRSF12A TNFRSF13C TNFRSF1B TNFRSF9 TNFSF10 TNFSF15 TNFSF9 TNIP1 TNNI1 TNNT2 TNR TNS1 TP53AIP1 TP73 TPBG TPM2 TRABD2A TRADD TRDN TRH TRIB1 TRIL TRIM14 TRIM22 TRIM43 TRIM47 TRIM55 TRIM58 TRIM63 TRIM67 TRIM72 TRIML2 TRIO TRNP1 TRPC4 TRPM1 TRPM2 TRPM3 TSC22D1 TSHZ2 TSPAN1 TSPAN2 TSPAN5 TSPOAP1 TTC23L TTLL9 TTN TTYH1 TTYH2 TUBA4A TUFT1 TYMP TYR TYRP1 UBA7 UBASH3B UCN2 UGCG UGT2B4 ULBP1 ULBP2 UNC13A UNC80 UPK1B USP18 USP26 UTS2B VDR VGF VGLL3 VIT VNN2 VRTN VSIG2 VSIR VSNL1 VSTM2A VXN WAS WDFY4 WDR31 WDR72 WDR76 WDR93 WFIKKN1 WLS WNK4 WNT10A WNT2 WNT4 WNT5B WNT7A WNT8B WNT9A WNT9B WT1 XAF1 XIRP1 XKR5 XKR7 YBX2 YPEL2 YPEL4 ZBTB7C ZBTB8B ZC3H12A ZFP36 ZFP57 ZG16B ZNF214 ZNF365 ZNF385C ZNF423 ZNF469 ZNF474 ZNF492 ZNF503 ZNF600 ZNF732 ZNF804A ZNFX1 ZP1 ZSCAN4 ZYX

Column: biolopen-15-062807-TableS5.xlsx-S5b-Supplemental_Table_S5b_DEGs_identified_between_fasudil-treated_T21_and_untreated_T21_NPCs_that_are_encoded_on_chromosome_21
Genes (21): ADAMTS1 ADAMTS5 BACH1 CHODL CLIC6 CRYAA DSCAM ERG EVA1C GRIK1 HUNK KCNE2 MAP3K7CL MX1 NCAM2 PCP4 RCAN1 S100B SIM2 TFF3 TRPM2

Column: biolopen-15-062807-TableS6.xlsx-S6a-Supplemental_Table_S6a_Shared_DEGs_between_1649_T21Fas_and_8466_T21_DEG_sets
Genes (1346): A4GALT ABCA12 ABCA8 ABCC9 ABL2 ABLIM3 ABTB2 ABTB3 ACBD7 ACHE ACSL5 ACTA1 ACTBL2 ACTG2 ACTN1 ADAM12 ADAM19 ADAM28 ADAMTS1 ADAMTS14 ADAMTS18 ADAMTS20 ADAMTS5 ADAMTSL5 ADGRE5 ADGRF5 ADGRG1 ADGRG4 ADM2 AFAP1L1 AFF2 AFP AHNAK AHNAK2 AK8 AKAP12 AKAP19 AKR1B10 ALDH1A1 ALDH1B1 ALDH1L2 ALDH3A1 ALOX5 ALOX5AP ALS2CL ALX1 AMIGO2 AMN AMZ1 ANGPT1 ANGPTL4 ANK1 ANKRD1 ANKRD2 ANKRD33B ANKRD34A ANKRD34B ANO3 ANXA3 ANXA8 ANXA8L1 AP1M2 APBB1IP APCDD1 APLN APOL1 APOL3 APOL6 AQP3 AQP4 ARAP2 ARC ARFGEF3 ARHGAP24 ARHGAP31 ARHGAP40 ARHGAP9 ARHGDIG ARHGEF28 ARID5A ARID5B ARL4A ARPP21 ARRDC2 ARSI ARSJ ART5 ARX ASB4 ASB5 ASF1B ASIC1 ASIC4 ASNS ASPHD1 ASPM ATP10A ATP1A2 ATP1A3 ATP1A4 ATP1B2 ATP4B ATP8B1 AVPR1B AXIN2 AXL B3GAT2 B3GNT7 B4GALNT2 BAAT BACH1 BARHL2 BATF3 BBOX1 BCAN BDKRB2 BDNF BEAN1 BEND6 BEST3 BHLHE41 BIRC3 BIRC5 BMP1 BMP4 BMP5 BMPER BRINP1 BRINP2 BRME1 BST1 BTN1A1 BTNL8 C11orf87 C12orf56 C12orf75 C13orf46 C17orf113 C1QL1 C1QL3 C1QTNF12 C1orf105 C3orf52 C5orf46 C6orf132 C6orf15 C8G CA14 CABS1 CACNA1A CACNA1B CACNA2D3 CACNA2D4 CADM2 CADPS CADPS2 CALCRL CAMK2A CAMK2B CAMK2N1 CAPN2 CAPN6 CARD10 CARD11 CARD9 CASP4 CATSPER1 CAV1 CAV2 CAVIN1 CAVIN2 CBLN4 CCDC141 CCDC150 CCDC33 CCDC74B CCDC78 CCDC81 CCDC9B CCIN CCKAR CCKBR CCL26 CCL5 CCN1 CCN2 CCN4 CCR7 CD200R1 CD200R1L CD247 CD274 CD44 CD70 CDC25C CDC42EP2 CDC42EP3 CDC45 CDC7 CDCA7 CDCP1 CDH13 CDH3 CDK1 CDK15 CDKN1A CDKN2C CDKN3 CDR2L CDRT4 CEACAM1 CEACAM21 CENPF CENPH CENPM CENPU CFAP251 CFAP77 CFHR1 CFI CFLAR CGB2 CGB3 CGB5 CGB8 CHAC1 CHAF1A CHDH CHEK2 CHRM2 CHRNA4 CHRNA6 CHST15 CHST8 CIBAR2 CITED1 CITED2 CLCA2 CLDN1 CLDN10 CLDN4 CLDN6 CLEC19A CLEC4D CLEC4E CLGN CLRN1 CLXN CNGA1 CNMD CNN1 CNPY1 CNTNAP3 COCH COL17A1 COL20A1 COL23A1 COL26A1 COL4A4 COL4A6 COL6A3 COL6A5 COL7A1 COL9A1 COL9A2 COL9A3 COLGALT2 CORIN COXFA4L2 COXFA4L3 CPA4 CPEB1 CPED1 CPM CPNE4 CPNE7 CPXM1 CPXM2 CRACR2A CRB3 CREB3L1 CREB5 CRHBP CRIP3 CRYAA CRYBA4 CRYBB1 CRYBG1 CSF2RB CSMD1 CSMD2 CSMD3 CSRP1 CTAGE1 CTAGE15 CTIF CTSS CTXND1 CXCL1 CXCL11 CXCL13 CXCL14 CXCL16 CXCL6 CXCL8 CXCR4 CYGB CYP39A1 CYP4F3 CYS1 CYSLTR2 CYTH4 DACH1 DAPL1 DAW1 DBNDD1 DBP DCBLD2 DCDC1 DCN DCT DDIT4 DDIT4L DDX60L DENND3 DEPDC1B DEPP1 DERL3 DES DGKA DGKI DHFR DHRS2 DHX58 DIO2 DIO3 DKK2 DLEU7 DLGAP5 DLL3 DLX1 DLX2 DMBX1 DMC1 DMGDH DMRTA2 DNA2 DNAAF11 DNAH5 DNAH8 DNAI2 DOK3 DPF3 DPP10 DPP4 DRAM1 DRC7 DRD2 DSCAM DSP DTL DTX3L DUSP1 DUSP10 DUSP8 DYNLT5 DYSF E2F1 E2F2 E2F8 EBI3 ECRG4 EDN1 EDN3 EEF1A2 EGFLAM EGR1 EGR2 EHD2 EHD4 ELAVL3 ELAVL4 ELF3 ELFN2 EMID1 EMILIN2 EMILIN3 EMP2 EN2 ENAM ENHO ENOX1 EPHA7 EPHB3 EPHX3 EPPK1 EPS8L2 ERAP2 ERBB4 ERFE ERG ERLN ERVMER34-1 ESCO2 ETS1 ETV7 EVA1C EVI2A F2RL2 F5 FADS3 FAM107A FAM110D FAM111B FAM13C FAM178B FAM181B FAM184B FAM20A FAM241A FANCI FBLN7 FBN3 FBXL16 FBXL8 FBXO43 FBXW10B FBXW12 FERMT1 FERMT2 FERMT3 FETUB FGB FGF1 FGF10 FGF12 FGF14 FGF18 FGF19 FGF2 FGF3 FGF5 FGFBP3 FGFR2 FGFR3 FHL2 FIBCD1 FIBIN FIGNL2 FILIP1L FLG FLNB FLNC FLRT3 FLT3 FMO1 FOSB FOSL1 FOXC2 FOXI3 FOXL2 FOXQ1 FPR1 FREM1 FREM2 FRMD6 FRZB FSIP1 FST FSTL3 FXYD1 FZD10 GABBR2 GABRA5 GADD45A GAL GAL3ST3 GALNT14 GALNT15 GALNT3 GAPT GARIN1B GAS6 GASK1A GATA6 GBE1 GBP1 GBP2 GBP3 GCNT3 GCNT4 GDAP1L1 GDF15 GDF5 GDF7 GDNF GDPD2 GFPT2 GFRA3 GGT5 GGTLC2 GJA8 GJD3 GKN1 GLB1L2 GLDN GLI1 GLIPR1 GLIPR2 GLP2R GLYATL1 GLYATL2 GMPR GPC3 GPD1 GPR132 GPR183 GPR37 GPR39 GPR63 GPR87 GPRC5A GRHL2 GRIA3 GRID2 GRIK1 GRIN2A GRIN2C GRM3 GRP GSG1 GSG1L GSTO2 GSX2 GUCY1B1 GZMK H2AC6 H2BC11 H2BC12 H2BC21 H2BC4 H2BC8 H4C8 HAAO HAP1 HAS2 HAS3 HAVCR1 HBEGF HCN1 HCN2 HELZ2 HERC6 HERPUD1 HES2 HEYL HHIP HIC1 HIVEP1 HKDC1 HLA-C HLA-G HLF HMCN2 HMGB2 HNF1B HOPX HOXB9 HRH1 HRK HS6ST3 HSD17B2 HSPA12B HSPB8 HTATIP2 HTR1A HTR1B HTR1D HTRA1 HUNK HUS1B ID2 ID3 IFFO2 IFI16 IFI27 IFI35 IFI6 IFIH1 IFIT1 IFIT2 IFIT3 IGDCC3 IGF2 IGFBP1 IGFBP3 IGFBP6 IGSF9 IL10 IL11 IL12A IL15 IL15RA IL17RB IL17RD IL18 IL1RAPL1 IL31RA IL32 IL6 IL6R INHBB INHBE INMT INSYN2A IQGAP2 IRAK2 IRF1 IRF5 IRF7 IRF8 IRS4 ISG15 ISL1 ISL2 ISM1 ITGA3 ITGA9 ITGAM ITGAX ITGB3 ITGB3BP ITM2A ITPR1 ITPRID1 ITPRIPL1 JCAD JPH2 JUN KCNB1 KCND2 KCNE2 KCNG1 KCNH1 KCNH3 KCNIP3 KCNIP4 KCNJ13 KCNK12 KCNK6 KCNMB1 KCNMB2 KCNN4 KCNQ3 KCNS1 KCTD16 KCTD4 KERA KHDRBS2 KIF15 KIF24 KISS1 KLF15 KLF6 KLF7 KLHDC7A KLHDC9 KLHL14 KLHL4 KLK13 KLK6 KRT14 KRT15 KRT16 KRT17 KRT34 KRT7 KRT79 KRT80 KRT81 KRTAP2-3 KSR1 KSR2 KY L1CAM LAD1 LAMA1 LAMA4 LAMC2 LARGE2 LAT2 LAYN LBH LBX2 LCP1 LCT LDB3 LEAP2 LEFTY2 LGALS9 LGI1 LGI2 LGI3 LHFPL1 LHX4 LIF LIMS2 LIN28A LINGO2 LIPH LMCD1 LMNTD1 LMO3 LMOD1 LMX1A LOC102724652 LOX LPAR5 LRP2 LRRC4 LRRN4 LRRN4CL LRRTM1 LRRTM4 LTBP1 LURAP1L LUZP2 LY6K LY96 LYLDT1 MAFF MAFK MAMDC2 MAMLD1 MAP1LC3C MAP2 MAP3K7CL MAPK11 MARCHF3 MARCHF4 MARVELD3 MB21D2 MBNL3 MBP MC5R MCAM MCM10 MCM2 MCM5 MDH1B MEGF10 MEOX1 METTL24 MFAP3L MFAP5 MFNG MFSD6 MGAM MICAL2 MICB MISP MLKL MMP19 MMP24 MMP25 MMP7 MMP8 MMRN1 MND1 MNS1 MOBP MOGAT1 MOV10L1 MPP4 MR1 MS4A12 MS4A4E MSI1 MT1E MT2A MTCL1 MTCL3 MTNR1A MUC3A MVP MX1 MXD1 MXD3 MXRA5 MYC MYCL MYCN MYCT1 MYEOV MYH11 MYH7B MYH8 MYH9 MYL1 MYL7 MYLK4 MYO3A MYO7B MYOCD MYOM1 MYOM3 MYOZ2 MYPN MYRF NAALAD2 NABP1 NACAD NALF2 NCALD NCAM2 NCAPH NCEH1 NCF2 NDC80 NDNF NDRG1 NDRG2 NDST4 NEBL NECAB1 NECTIN4 NEDD4L NEGR1 NEK10 NELL2 NEXN NF2 NFATC2 NFE2 NFE2L3 NFIA NFKBIZ NGF NID2 NIPAL1 NIPAL4 NKAIN3 NKD1 NKD2 NKX3-1 NLRC5 NLRP14 NMBR NMI NMU NNMT NOCT NOD2 NOTUM NPFFR2 NPPB NPY NPY4R NR0B1 NR2F1 NR4A1 NR4A3 NRARP NRGN NRK NRN1 NRROS NRTN NTF3 NTMT2 NTN4 NUF2 NUP62CL NUSAP1 NXNL2 OAS1 OAS2 OAS3 OCA2 OCLN ODAPH OGDHL OLAH OLFM3 OLR1 ONECUT1 ONECUT2 OPCML OPN5 OR2T8 OR2W3 OR51E2 OR52K1 OSGIN1 OSMR OTOS OXER1 OXGR1 OXTR P2RX5 P2RY6 P4HA2 P4HA3 PADI1 PADI2 PAMR1 PAPPA PARP10 PARP12 PASK PAX3 PAX9 PCDH15 PCDH8 PCDHGC4 PCLAF PCOLCE2 PCSK1 PCYT1B PDCD1LG2 PDE1C PDE2A PDE3A PDGFA PDGFB PDGFD PDGFRA PDIA2 PDZD2 PERP PFKP PGBD5 PGM2L1 PHLDA2 PHLDB2 PIEZO1 PIK3CD PIMREG PITX3 PKD1L1 PKP3 PLA2G4C PLA2G7 PLAAT3 PLAC8 PLAC9 PLAU PLAUR PLB1 PLCB4 PLCH2 PLD1 PLEKHG7 PLEKHN1 PLIN4 PLK2 PLK3 PLP2 PMAIP1 PMEL PMP2 PODNL1 POLH POMC POPDC3 POU2F2 PPARG PPEF1 PPME1 PPP1R14A PPP1R15A PPP1R16B PPP1R3G PPP1R42 PPP2R2C PRDM16 PRDM8 PRIM1 PRKAG2 PROCR PRRT1 PRRX1 PRTG PRUNE2 PSG5 PSMB10 PSMB8 PSORS1C1 PTGER3 PTGIR PTGIS PTGS1 PTGS2 PTH1R PTHLH PTPN22 PTPN5 PTPRH PTPRN PTPRO PTX3 PXDC1 QRFPR R3HDML RAB11FIP5 RAB30 RAB3B RAB44 RAB6D RAB7B RAD51AP2 RAD54L RADIL RAP1GAP2 RAPGEF4 RARB RASEF RASGRF1 RASL11B RASL12 RASSF10 RASSF7 RASSF9 RBFOX3 RBM20 RCAN1 RDH10 RFPL4A RGS1 RGS10 RGS11 RGS6 RGS7BP RGS8 RHBDF2 RHOJ RIBC2 RIGI RIN3 RIPK3 RIPPLY1 RNF128 RNF175 RNF39 RRAD RRAS2 RSPO3 RTL3 S100A16 S100A2 S100A3 SAA1 SACK1G SAMD11 SAMD4A SAMD5 SAMD9 SAMD9L SAPCD2 SBDS SBK2 SBSPON SCARF1 SCEL SCG3 SCGB3A2 SCGN SCN1A SCN3A SCN3B SCNN1A SDC4 SELE SELPLG SEMA6D SEMA7A SERPINB7 SERPINB8 SERPINE1 SESN3 SFN SFRP2 SFRP5 SGCD SGK1 SGMS2 SGPP2 SH3RF2 SH3RF3 SH3TC1 SHFL SIM1 SIX2 SLAMF7 SLC12A3 SLC13A4 SLC16A10 SLC16A12 SLC19A3 SLC1A1 SLC20A2 SLC22A1 SLC22A4 SLC24A5 SLC26A7 SLC27A2 SLC28A3 SLC2A3 SLC2A4 SLC2A9 SLC31A2 SLC32A1 SLC34A2 SLC35G1 SLC37A4 SLC38A11 SLC38A5 SLC39A14 SLC3A1 SLC41A2 SLC5A12 SLC6A13 SLC7A1 SLC7A5 SLC8A2 SLC9A2 SLC9A9 SLCO2B1 SLFN11 SLFN13 SLIT1 SLITRK3 SLITRK5 SMAD9 SNCB SNPH SNTG2 SOCS3 SOHLH2 SORL1 SOSTDC1 SOWAHB SOX15 SP100 SP110 SP140 SP140L SP5 SPANXB1 SPANXD SPARCL1 SPATA31H1 SPC24 SPC25 SPHKAP SPINK1 SPNS2 SPOCD1 SPON2 SPRN SPTBN5 SPTLC3 SPX SQOR SRPK3 ST14 ST6GALNAC3 ST8SIA6 STARD13 STC2 STK10 STK32B STOX1 STPG4 STRA6 STX11 STYK1 SUCNR1 SULF1 SUSD3 SUSD4 SYCE2 SYNC SYNJ2 SYNPO2L SYNPR SYTL2 TAC1 TAGLN TAGLN2 TAP1 TAP2 TBR1 TBX1 TBX2 TBX3 TBX6 TEK TEKT3 TES TEX15 TFF3 TFPI TGFBR3L TGM4 THBD THBS2 THSD1 THSD7A TICAM1 TICAM2 TLL1 TLR2 TLR3 TLR6 TM4SF19 TMCC3 TMEFF2 TMEM119 TMEM132C TMEM140 TMEM151A TMEM154 TMEM158 TMEM191C TMEM200B TMEM217 TMEM235 TMEM236 TMEM255B TMEM31 TMEM40 TMEM71 TMOD1 TMSB15A TMT1A TNFAIP1 TNFAIP8 TNFRSF10A TNFRSF12A TNFRSF13C TNFRSF1B TNFRSF9 TNFSF10 TNFSF15 TNFSF9 TNIP1 TNNI1 TNNT2 TNS1 TP73 TPBG TPM2 TRABD2A TRADD TRDN TRH TRIB1 TRIL TRIM14 TRIM22 TRIM47 TRIM55 TRIM58 TRIM67 TRIM72 TRIML2 TRIO TRNP1 TRPC4 TRPM2 TRPM3 TSHZ2 TSPAN1 TSPAN2 TSPOAP1 TTC23L TTLL9 TTN TTYH1 TTYH2 TUBA4A TUFT1 TYMP TYRP1 UBA7 UBASH3B UCN2 UGCG UGT2B4 ULBP1 ULBP2 UNC80 UPK1B USP18 USP26 UTS2B VDR VGF VGLL3 VIT VNN2 VSIG2 VXN WDFY4 WDR31 WDR72 WDR76 WDR93 WFIKKN1 WLS WNK4 WNT10A WNT2 WNT4 WNT5B WNT7A WNT8B WNT9A WNT9B WT1 XAF1 XIRP1 XKR5 XKR7 YBX2 YPEL2 ZBTB7C ZBTB8B ZC3H12A ZFP36 ZFP57 ZG16B ZNF214 ZNF365 ZNF385C ZNF423 ZNF469 ZNF492 ZNF503 ZNF600 ZNF732 ZNFX1 ZP1 ZSCAN4 ZYX

Column: biolopen-15-062807-TableS6.xlsx-S6b-Supplemental_Table_S6b_Shared_DEGs_between_1649_T21Fas_DEGs_and_8466_T21_DEGs_with_expression_corrected_by_fasudil
Genes (1122): A4GALT ABCA12 ABL2 ABLIM3 ABTB2 ACBD7 ACHE ACSL5 ACTA1 ACTBL2 ACTG2 ACTN1 ADAM12 ADAM19 ADAMTS1 ADAMTS14 ADAMTS18 ADAMTS20 ADAMTS5 ADAMTSL5 ADGRE5 ADGRF5 ADGRG4 ADM2 AFAP1L1 AFF2 AFP AHNAK AHNAK2 AK8 AKAP12 AKR1B10 ALDH1B1 ALDH1L2 ALDH3A1 ALOX5 ALOX5AP ALS2CL AMIGO2 AMN AMZ1 ANGPT1 ANGPTL4 ANK1 ANKRD1 ANKRD2 ANKRD33B ANKRD34A ANO3 ANXA3 ANXA8 ANXA8L1 AP1M2 APBB1IP APCDD1 APOL1 APOL3 APOL6 AQP3 AQP4 ARAP2 ARC ARFGEF3 ARHGAP24 ARHGAP31 ARHGAP40 ARHGAP9 ARHGDIG ARHGEF28 ARID5A ARID5B ARL4A ARRDC2 ARSI ARSJ ART5 ARX ASB4 ASB5 ASF1B ASIC1 ASNS ASPHD1 ASPM ATP10A ATP1A2 ATP1A4 ATP1B2 ATP4B ATP8B1 AVPR1B AXIN2 AXL B3GAT2 B4GALNT2 BAAT BACH1 BATF3 BCAN BDKRB2 BDNF BEAN1 BEND6 BEST3 BHLHE41 BIRC3 BIRC5 BMP1 BMP5 BRME1 BST1 BTN1A1 BTNL8 C12orf56 C12orf75 C13orf46 C17orf113 C1QL1 C1QTNF12 C3orf52 C5orf46 C6orf132 C6orf15 C8G CA14 CABS1 CACNA1B CACNA2D3 CACNA2D4 CADPS CADPS2 CALCRL CAMK2A CAPN2 CARD10 CARD11 CARD9 CASP4 CATSPER1 CAV1 CAV2 CAVIN1 CAVIN2 CBLN4 CCDC150 CCDC33 CCDC74B CCDC78 CCDC81 CCDC9B CCIN CCKBR CCL26 CCL5 CCN1 CCN2 CCR7 CD200R1 CD200R1L CD247 CD274 CD44 CD70 CDC25C CDC42EP2 CDC42EP3 CDC45 CDC7 CDCA7 CDCP1 CDH13 CDK1 CDK15 CDKN1A CDKN2C CDKN3 CDR2L CEACAM1 CENPF CENPH CENPM CENPU CFAP251 CFAP77 CFLAR CGB2 CGB3 CGB5 CGB8 CHAC1 CHAF1A CHDH CHEK2 CHRM2 CHST15 CIBAR2 CITED1 CITED2 CLCA2 CLDN1 CLDN10 CLDN4 CLDN6 CLEC19A CLEC4D CLEC4E CLGN CLXN CNGA1 CNMD CNN1 CNTNAP3 COCH COL17A1 COL20A1 COL23A1 COL26A1 COL4A6 COL6A5 COL7A1 COL9A1 COL9A2 CORIN COXFA4L3 CPA4 CPEB1 CPED1 CPM CPNE7 CPXM1 CPXM2 CRB3 CREB3L1 CREB5 CRHBP CRIP3 CRYBA4 CRYBB1 CRYBG1 CSF2RB CSMD2 CSMD3 CSRP1 CTAGE1 CTAGE15 CTIF CTSS CXCL1 CXCL11 CXCL16 CXCL6 CXCL8 CXCR4 CYGB CYP39A1 CYP4F3 CYTH4 DACH1 DBNDD1 DBP DCBLD2 DCDC1 DCT DDIT4L DDX60L DENND3 DEPDC1B DEPP1 DERL3 DES DGKA DGKI DHFR DHRS2 DHX58 DIO3 DLEU7 DLGAP5 DLX1 DLX2 DMBX1 DMC1 DMGDH DMRTA2 DNA2 DNAAF11 DNAH5 DNAH8 DNAI2 DOK3 DPF3 DPP10 DRAM1 DRC7 DSCAM DSP DTL DTX3L DUSP1 DUSP10 DUSP8 DYNLT5 DYSF E2F1 E2F2 E2F8 EBI3 ECRG4 EDN1 EEF1A2 EGFLAM EGR1 EGR2 EHD2 EHD4 ELF3 ELFN2 EMID1 EMILIN2 EMILIN3 EMP2 ENAM ENHO ENOX1 EPHA7 EPHX3 EPPK1 EPS8L2 ERAP2 ERBB4 ERFE ERLN ERVMER34-1 ESCO2 ETS1 ETV7 EVA1C EVI2A F2RL2 FADS3 FAM107A FAM110D FAM111B FAM178B FAM181B FAM184B FAM241A FANCI FBLN7 FBN3 FBXL16 FBXL8 FBXO43 FBXW10B FBXW12 FERMT1 FERMT2 FERMT3 FETUB FGB FGF1 FGF10 FGF12 FGF18 FGF19 FGF2 FGF5 FGFBP3 FGFR2 FGFR3 FHL2 FIGNL2 FILIP1L FLG FLNB FLNC FLRT3 FLT3 FMO1 FOSB FOSL1 FOXC2 FPR1 FREM1 FREM2 FRMD6 FRZB FSIP1 FSTL3 FZD10 GABBR2 GABRA5 GADD45A GAL GAL3ST3 GALNT14 GALNT15 GALNT3 GAPT GARIN1B GAS6 GASK1A GATA6 GBE1 GBP1 GBP2 GBP3 GCNT3 GCNT4 GDF15 GDF5 GDNF GDPD2 GFPT2 GGTLC2 GJD3 GKN1 GLB1L2 GLDN GLI1 GLIPR1 GLIPR2 GLP2R GLYATL1 GLYATL2 GPR132 GPR183 GPR37 GPR39 GPR63 GPR87 GPRC5A GRIA3 GRID2 GRIK1 GRIN2A GRIN2C GRM3 GSG1 GSTO2 GSX2 GUCY1B1 GZMK H2AC6 H2BC11 H2BC12 H2BC21 H2BC4 H2BC8 H4C8 HAAO HAVCR1 HBEGF HCN2 HELZ2 HERC6 HERPUD1 HES2 HEYL HHIP HIC1 HIVEP1 HKDC1 HLA-C HLA-G HLF HMCN2 HMGB2 HNF1B HOPX HOXB9 HRH1 HRK HS6ST3 HSPA12B HSPB8 HTATIP2 HTR1B HTR1D HUNK HUS1B ID2 ID3 IFFO2 IFI16 IFI27 IFI35 IFI6 IFIH1 IFIT1 IFIT2 IFIT3 IGDCC3 IGFBP1 IGFBP3 IGFBP6 IGSF9 IL11 IL12A IL15 IL15RA IL17RB IL17RD IL18 IL1RAPL1 IL31RA IL32 IL6 IL6R INHBB INHBE INMT INSYN2A IQGAP2 IRAK2 IRF1 IRF5 IRF7 IRF8 IRS4 ISG15 ISL2 ISM1 ITGA3 ITGA9 ITGAM ITGAX ITGB3 ITGB3BP ITM2A ITPRID1 ITPRIPL1 JCAD JPH2 JUN KCND2 KCNE2 KCNG1 KCNH1 KCNH3 KCNK6 KCNMB1 KCNMB2 KCNN4 KCNS1 KCTD16 KCTD4 KHDRBS2 KIF15 KIF24 KISS1 KLF15 KLF6 KLF7 KLHDC7A KLHDC9 KLHL14 KLHL4 KLK13 KRT14 KRT15 KRT16 KRT17 KRT34 KRT7 KRT79 KRT80 KRT81 KRTAP2-3 KSR1 KSR2 L1CAM LAD1 LAMA1 LAMC2 LARGE2 LAT2 LAYN LBH LBX2 LCP1 LCT LDB3 LEAP2 LGALS9 LGI1 LGI2 LGI3 LHFPL1 LHX4 LIF LIMS2 LIN28A LIPH LMCD1 LMNTD1 LMO3 LMOD1 LMX1A LOX LPAR5 LRP2 LRRC4 LRRN4 LRRN4CL LRRTM1 LRRTM4 LURAP1L LY6K LY96 LYLDT1 MAFF MAFK MAMDC2 MAMLD1 MAP1LC3C MAP2 MAP3K7CL MAPK11 MARCHF3 MARCHF4 MB21D2 MBNL3 MBP MCAM MCM10 MCM2 MCM5 MDH1B MEGF10 MEOX1 METTL24 MFAP3L MFAP5 MFSD6 MGAM MICAL2 MICB MISP MLKL MMP19 MMP24 MMP25 MMP7 MMRN1 MND1 MNS1 MOBP MOGAT1 MOV10L1 MPP4 MR1 MS4A12 MS4A4E MSI1 MT1E MT2A MTCL1 MVP MX1 MXD1 MXD3 MYC MYCL MYCN MYCT1 MYEOV MYH7B MYH9 MYL7 MYO3A MYO7B MYOM3 MYOZ2 MYPN MYRF NAALAD2 NABP1 NACAD NCALD NCAPH NCEH1 NCF2 NDC80 NDNF NDRG1 NDRG2 NDST4 NEBL NECAB1 NECTIN4 NEDD4L NEGR1 NEK10 NELL2 NEXN NF2 NFATC2 NFE2 NFE2L3 NFIA NFKBIZ NGF NIPAL1 NIPAL4 NKAIN3 NKD1 NKD2 NKX3-1 NLRC5 NLRP14 NMBR NMI NMU NNMT NOCT NOD2 NOTUM NPFFR2 NPPB NPY4R NR2F1 NRARP NRGN NRK NRROS NRTN NTF3 NTMT2 NTN4 NUF2 NUP62CL NUSAP1 NXNL2 OAS1 OAS2 OAS3 OCLN ODAPH OGDHL OLAH OLFM3 OLR1 OPCML OR2T8 OR2W3 OR51E2 OR52K1 OSGIN1 OSMR OTOS OXER1 OXGR1 OXTR P2RX5 P4HA2 P4HA3 PADI1 PADI2 PAMR1 PAPPA PARP10 PARP12 PASK PAX3 PAX9 PCDH15 PCDH8 PCDHGC4 PCLAF PCOLCE2 PCYT1B PDCD1LG2 PDE1C PDGFA PDGFB PDGFD PDIA2 PDZD2 PERP PFKP PGM2L1 PHLDA2 PHLDB2 PIEZO1 PIK3CD PIMREG PKD1L1 PKP3 PLA2G4C PLA2G7 PLAAT3 PLAC8 PLAU PLAUR PLB1 PLCB4 PLCH2 PLD1 PLEKHG7 PLEKHN1 PLK2 PLK3 PLP2 PMAIP1 PMEL POLH POMC POPDC3 POU2F2 PPARG PPME1 PPP1R14A PPP1R15A PPP1R3G PPP1R42 PPP2R2C PRIM1 PRKAG2 PROCR PRRT1 PRTG PRUNE2 PSG5 PSMB10 PSMB8 PSORS1C1 PTGIR PTGIS PTGS2 PTHLH PTPN22 PTPRH PTPRN PXDC1 QRFPR RAB11FIP5 RAB30 RAB3B RAB44 RAB6D RAB7B RAD51AP2 RAD54L RADIL RAP1GAP2 RAPGEF4 RASEF RASGRF1 RASL11B RASL12 RASSF10 RASSF7 RCAN1 RFPL4A RGS10 RGS11 RGS6 RGS7BP RHBDF2 RHOJ RIBC2 RIGI RIN3 RIPK3 RNF128 RNF175 RNF39 RRAD RRAS2 RSPO3 RTL3 S100A16 S100A2 S100A3 SAA1 SACK1G SAMD4A SAMD5 SAMD9 SAMD9L SAPCD2 SBDS SBK2 SCARF1 SCGN SCN1A SCN3B SDC4 SELPLG SEMA6D SEMA7A SERPINB7 SERPINB8 SERPINE1 SFN SFRP2 SGCD SGK1 SGMS2 SGPP2 SH3RF2 SH3RF3 SH3TC1 SHFL SIM1 SLAMF7 SLC12A3 SLC13A4 SLC16A10 SLC16A12 SLC19A3 SLC1A1 SLC20A2 SLC22A1 SLC22A4 SLC24A5 SLC27A2 SLC28A3 SLC2A4 SLC2A9 SLC31A2 SLC32A1 SLC35G1 SLC37A4 SLC38A5 SLC39A14 SLC3A1 SLC41A2 SLC6A13 SLC7A1 SLC7A5 SLC8A2 SLC9A2 SLCO2B1 SLFN11 SLFN13 SLITRK3 SLITRK5 SMAD9 SNCB SNPH SNTG2 SOHLH2 SORL1 SOSTDC1 SOWAHB SOX15 SP100 SP110 SP140 SP140L SP5 SPANXB1 SPANXD SPARCL1 SPATA31H1 SPC24 SPC25 SPINK1 SPNS2 SPOCD1 SPON2 SPRN SPTBN5 SPTLC3 SQOR SRPK3 ST6GALNAC3 STARD13 STC2 STK10 STK32B STOX1 STPG4 STRA6 STX11 STYK1 SULF1 SUSD3 SUSD4 SYCE2 SYNC SYNJ2 SYNPO2L SYTL2 TAC1 TAGLN TAGLN2 TAP1 TAP2 TBX3 TBX6 TEK TEKT3 TES TEX15 TFF3 TFPI TGFBR3L TGM4 THBD THBS2 THSD1 THSD7A TICAM1 TICAM2 TLL1 TLR2 TLR3 TLR6 TM4SF19 TMEM132C TMEM140 TMEM151A TMEM154 TMEM158 TMEM191C TMEM217 TMEM235 TMEM236 TMEM255B TMEM31 TMEM40 TMEM71 TMOD1 TMSB15A TMT1A TNFAIP1 TNFAIP8 TNFRSF10A TNFRSF12A TNFRSF13C TNFRSF1B TNFRSF9 TNFSF10 TNFSF15 TNFSF9 TNIP1 TNNT2 TNS1 TPBG TPM2 TRADD TRDN TRIB1 TRIL TRIM14 TRIM22 TRIM47 TRIM55 TRIM58 TRIM67 TRIM72 TRIML2 TRIO TRNP1 TRPC4 TRPM2 TRPM3 TSHZ2 TSPAN1 TSPAN2 TSPOAP1 TTC23L TTLL9 TTYH1 TTYH2 TUBA4A TUFT1 TYMP UBA7 UBASH3B UCN2 UGCG ULBP1 ULBP2 UNC80 UPK1B USP18 UTS2B VDR VGF VGLL3 VNN2 VXN WDR31 WDR76 WDR93 WFIKKN1 WLS WNK4 WNT10A WNT2 WNT4 WNT5B WNT8B WNT9A WNT9B WT1 XAF1 XIRP1 XKR5 YBX2 YPEL2 ZBTB8B ZC3H12A ZFP36 ZFP57 ZG16B ZNF214 ZNF365 ZNF385C ZNF423 ZNF469 ZNF503 ZNF600 ZNF732 ZNFX1 ZP1 ZSCAN4 ZYX
